Paper: PMC10816121
Source: Rummagene, which extracts columns of genes from supplementary tables. Genes are given as human symbols even where the study used another organism, and not in the table's order.

Column: jcdd-11-00005.nxml-Table_13-Gene
Genes (16): IL6, COL4A1, MMP2, TNFRSF1A, CCL2, IL1R1, COL1A2, CXCL8, SMTN, SOX9, VIM, RUNX2, ACTA2, COL1A1, TNFRSF1B, IL1B
